Gene lists read by software from the paper's tables and supplementary files (Rummagene). Names were converted to human gene symbols, whatever the organism studied; row order is not kept.

Genes (438): A4GALT ABCA1 ABCA6 ABCA7 ABCA8 ABCC9 ABCG1 ABHD17C ABHD5 ABL1 ABLIM1 ACADS ACO1 ACP3 ACSL4 ADAMTS4 ADAMTSL4 ADARB1 ADGRA3 ADGRE2 ADGRF4 AKR1B1 AKR1C2 ALDH2 ANGPT2 ANPEP ANTXR1 AREG ARSG ARSL ATP8A1 AVPI1 B4GALT1 BASP1 BCL2L11 BDKRB2 BMP2 BMPER BRD2 BSCL2 C11orf91 C1GALT1C1 C1R C1RL C1S C20orf141 C3 C9orf72 CACHD1 CACNA1G CACNA2D3 CAMK1G CARD16 CARD18 CAST CBLN1 CCDC69 CCDC71L CCL2 CCL7 CCL8 CCN4 CCR7 CD14 CD248 CD274 CD40 CD46 CD58 CD59 CDA CDH20 CDH26 CDKN1C CEBPA CEBPD CEMIP CEND1 CFI CGA CHRD CHST2 CHSY1 CITED4 CLIC2 CLMP CLU CMIP CMSS1 CNKSR3 COL15A1 COL18A1 COL23A1 COL7A1 COLEC10 COLEC12 CPXM2 CPZ CRELD2 CREM CRTC3 CSF3 CSGALNACT1 CTSL CUL4B CXCL12 CXCL2 CXCL3 CXCL6 CXCR4 CXXC4 CYBA CYFIP2 CYP26B1 CYTL1 DCN DEPDC7 DEPP1 DHRS3 DIRAS3 DNAJC12 DOK7 DSEL DUSP1 ECE1 EDEM2 EDNRB EFNA1 ELFN1 EMC7 EMID1 EMILIN2 EPB41L3 EPHX1 EREG ERO1A ERVMER34-1 F13A1 FADS1 FAM180A FAM20A FAM89A FKBP11 FKBP7 FMNL1 FNDC3A FOSL2 FOXE1 FREM1 FREM2 FXYD1 FXYD5 GAB2 GABRE GADD45G GALNT2 GAS7 GBA1 GDA GK GLA GLB1 GLIS1 GLT8D2 GNAO1 GNG11 GNG2 GPR183 GPR78 GRIA4 GRK5 GSE1 H3C4 HAP1 HDAC4 HIF1A HLA-DPB1 HLA-F HS3ST3B1 HSD17B8 HSPA2 ID1 ID3 ID4 IER3 IFITM1 IFITM2 IFITM3 IFNGR1 IGFBP3 IGFBP4 IL11 IL13RA2 IL15 IL18R1 IL19 IL1A IL1B IL24 IL36R ISM2 ITGA9 JUP KCNJ8 KCNK1 KCNK2 KCTD7 KIF5A KLF9 KREMEN1 LAMC2 LBP LDLR LEFTY2 LGMN LIPE LNX1 LPAR3 LRATD1 LRPAP1 LSAMP LTBP1 LUM LY6K LYPD3 MAGED4 MAML3 MANF MAP3K5 MAP7 MAPK10 MAPK13 MASP1 MCC MEDAG MEGF10 MEIS1 METRNL MFSD2A MILR1 MLKL MLPH MMD MMP1 MMP10 MMP19 MMP27 MMP7 MMP8 MOCOS MT1X MT2A MYCL MYDGF MYLIP MYPN N4BP3 NAMPT NBL1 NDNF NETO1 NID2 NINJ1 NMNAT2 NOX4 NPTX2 NR4A1 NR4A2 NR4A3 NRG1 NTRK1 OGFRL1 OSGIN2 OSMR OTULINL P4HA3 PAPPA PC PCSK1 PCSK5 PDE10A PDE3B PDE4B PDE4D PDE7B PDGFRA PDGFRL PENK PFKFB4 PGGHG PHEX PHLDA1 PHOSPHO2 PIK3R6 PIM1 PITPNM1 PLAUR PLCL2 PLD1 PNP PPIB PPP2R1B PRDM1 PROCR PRRX2 PRXL2A PTGER4 PTGES PTGS2 PTPRE PTPRN PTPRU QPCT RAB31 RAB3D RADIL RAET1G RALGPS2 RARRES1 RASGRP2 RASSF4 RBKS RBP1 RBP4 RCAN1 RDH10 REN RGL3 RGPD5 RHOB RIN2 RNASE4 RNF182 RNF19A ROR2 RPS6KA3 RPSA2 S100A3 S1PR3 SALL4 SARAF SAT1 SCARA3 SCPEP1 SCUBE1 SDIM1 SECISBP2L SECTM1 SELENBP1 SEMA3A SERF1A SERINC2 SH2D1A SH3BP5 SHC3 SHC4 SIK1 SIK2 SLC10A6 SLC16A6 SLC22A4 SLC25A19 SLC2A1 SLC35G2 SLC39A6 SLC44A1 SLC47A1 SLCO2A1 SMOX SMURF1 SNAP25 SOCS3 SP9 SPAG1 SPAG4 SPHK1 SPON1 SRGN SRPX2 SST ST3GAL1 STAMBPL1 STAR STC1 STEAP1 SUSD6 SVIL SYNGR1 SYT9 TBC1D2B TBX3 TCIM TFAP2C TFPI2 TGFBR3L TLCD1 TLE2 TLE3 TLE6 TM4SF1 TM7SF2 TMC1 TMEM132A TMEM154 TMEM158 TMEM190 TMEM255B TMEM71 TMEM91 TNFAIP2 TNFAIP3 TNFRSF11B TNFSF10 TOB1 TOR1AIP2 TPCN1 TPST1 TRPC4 TSPAN11 TSPAN12 TSPAN13 TWIST1 TWIST2 TYMP UCN2 VEGFA VIT VWA1 WDR86 WIPI1 WNT4 WT1 XPNPEP2 XYLT1 ZC3H12A ZDHHC14 ZNF20 ZNF254
Column: 41598_2024_58065_MOESM3_ESM.xlsx-all_comparisons_up-Unnamed_4

Genes (76): ABTB2 ADCY1 ADRA2C AGFG2 ALDH1A2 ANG C11orf96 CCN5 CD302 CD68 CD83 CFD CHST7 CRISPLD2 CXCL1 CXCL8 EMP2 ENPP1 EPHB6 EVA1C F10 FBLN1 FOXO1 GALNT15 GLUL GPX3 HGF HSD11B1 IGFBP1 IL1R1 IL33R INHBB KLHL13 LAMA2 LPAR1 MAOA MAOB MGST1 MOB3B MYOCD NFIL3 NFKBIA NTN1 NYAP1 PARM1 PCDH20 PLPP3 PPARGC1A PRL PTGS1 PWWP3B RAI2 RAMP1 RAMP3 RASD1 RASL10B RETREG1 RGS2 RORB S100A4 SCARA5 SDK1 SERPINB2 SH2D2A SLC40A1 SLC7A8 SNCA SPTSSA TENT5A TFPI TGFBR3 THSD7A TIMP3 TMEM132B TMEM37 TMOD1
Column: 41598_2024_58065_MOESM3_ESM.xlsx-all_comparisons_up-Unnamed_6

Genes (41): ADH1B ALDH1L1 AMIGO3 APOD APOE ARHGAP20 C1orf21 CELF2 CILP CNR1 CTSB DKK1 DNER ECHDC3 FKBP5 HAND2 IGF1 INSR IP6K3 IRS2 JADE3 KCTD12 KLF15 MDFIC MELTF MFSD6 NDP NPR3 OMD P2RY1 PDE1A PDK4 PI15 PLCL1 SPARCL1 SYNJ2BP-COX16 TMT1A TNFRSF1B ULK4 ZBTB16 ZFP92
Column: 41598_2024_58065_MOESM3_ESM.xlsx-all_comparisons_up-Unnamed_7

Genes (422): AADAT AARS1 ABCA10 ABCB1 ABHD2 ACOT1 ACP5 ACSS1 ACTN1 ACTR1B ACVRL1 ADAM11 ADAMTS12 ADAMTS19 ADGRL3 AGAP2 AHRR AKNA ALX1 AMER1 AMT ANGPTL4 ANKRD34A AOC2 ARHGAP22 ARHGAP33 ARHGEF10 ARID5A ASAP2 ASIC3 ATG14 ATP11C ATP23 ATXN7L2 BACE2 BCKDHA BCL2L12 BGLAP BHLHE40 BID BMERB1 BTN3A1 BTN3A3 C19orf73 C1orf174 C21orf91 C5orf34 C6orf141 C9orf40 CABLES1 CACNA1C CACNA2D1 CARS1 CCDC121 CCDC14 CCDC146 CCDC28B CCDC8 CCND2 CCNJL CD109 CD163L1 CDC25A CDC42EP5 CDCA3 CDH5 CFAP58 CHDH CHODL CIT CLDN11 CLEC18A CNGA1 CNIH3 CNN3 CNTFR COL14A1 COL16A1 COL26A1 COL27A1 COL6A2 COL6A6 COPG2 CORO2B CORT CRABP2 CRYGS CST6 CTAGE8 CXCL16 DACH1 DDB2 DDX43 DHFR DHRS11 DHX35 DISC1 DLC1 DNMBP DOCK1 DOCK10 DOCK2 DOK3 DOK5 DRAM1 DTWD2 DTX4 DUSP14 EDNRA EEPD1 EFNB2 EFNB3 EGF EHBP1L1 EMX2 EPHA2 EPHB3 ESPL1 ETHE1 ETNK2 ETS1 EVC EVL EXOSC5 EXT1 F2R FAAP100 FAF1 FAM117B FAM133A FAM149A FAM167B FAM169A FAM181B FANCA FANCG FAT1 FBN2 FBXO34 FBXO5 FCHSD2 FDXR FGFBP3 FGFR1 FHL2 FHOD1 FIRRM FLI1 FRMD6 FTCDNL1 GARRE1 GBP3 GBP7 GCNA GDF15 GGCT GJA1 GNB3 GNPTAB GNRH1 GPC1 GPER1 GPR143 GPR39 GPRC5A GPSM3 GREM2 GRIA3 GRIP1 GUCY1A1 GUCY1B1 GYPE H2BC9 HACD2 HACD4 HADH HEBP1 HENMT1 HERC5 HES1 HIRIP3 HOXA10 HOXD3 HSPE1-MOB4 IER2 IFFO2 IGF2BP3 IL18BP IL27RA IMPDH2 INPP5J IQCN ITM2A ITPRID2 JAM2 KANTR KAZN KCNE2 KCTD15 KCTD16 KDM1B KICS2 KIF26A KLF11 KLF16 KLHL5 LCA5 LCNL1 LDB2 LMNA LPXN LRRC8C LRRN1 LTB4R LTBP4 MACF1 MAP3K14 MAP6D1 MASTL MAZ MCM4 MCM7 MDGA1 MEF2B MEST METAP1 MEX3B MGAT3 MINDY4 MLLT3 MYL5 MYOZ1 MZT2A NAALADL2 NAB2 NCAM2 NCAPD2 NCAPD3 NDST1 NEK7 NEMP1 NEO1 NEURL1B NFE2L3 NFKBID NIPAL1 NLE1 NLGN1 NPIPA2 NPM1 NPTXR NR3C1 NR3C2 NT5DC1 NT5M NTN4 NUDT14 OBSCN OMA1 OSBPL1A OSBPL7 PABPC1L PACS1 PAFAH1B3 PBK PCDH18 PCDH7 PCED1B PCNA PCSK9 PDCD2L PDE4DIP PDGFC PEG10 PELI1 PFKFB2 PFN4 PHLDA2 PHLDA3 PHLPP1 PHTF2 PIK3R1 PIP5K1B PLA2G4A PLEC PLEKHG2 PLEKHG4 PLGLB2 PLK2 PLK3 PLPP1 PMAIP1 POLA2 POLH POLQ POMK POU6F1 PPAN-P2RY11 PPARGC1B PPP1R13B PRKAG2 PRPS1 PRX PSMC3IP PSRC1 PTGIS PTHLH PTPRD PUS7L QTMAN RAB3IP RAC2 RASAL2 RBM3 RBP5 REEP4 RGS10 RGS19 RGS3 RGS7 RHNO1 RND3 ROBO2 ROBO3 RUNDC3B RUSC2 SAXO3 SCAI SCN8A SDC1 SDC4 SELENOH SEMA6A SETBP1 SGF29 SGO1 SH2B3 SH2D4A SHB SHLD1 SHMT2 SHTN1 SIRT5 SLC1A5 SLC20A1 SLC25A37 SLC35F3 SLC7A1 SLC7A4 SMAD3 SMAD7 SMARCAL1 SMURF2 SOBP SOCS1 SOCS2 SOX12 SP110 SPECC1 SPEG SPMIP6 SPRED2 SPRY1 SRGAP2C SSBP4 ST20-MTHFS STING1 STK32B SULT1C4 SYNPO2L TCEA1 TEDC2 TENM3 THG1L THSD4 TMEM117 TMEM119 TMEM237 TMEM26 TMEM44 TMTC2 TNFRSF14 TNXB TOP1MT TOX TP53 TP53INP1 TP53TG3D TRAM2 TRIM47 TRIM58 TRIM59 TRIOBP TSC22D1 TSEN34 TTC33 TUBA8 UAP1L1 UBXN11 UGCG USP42 USP49 UTP25 VIPR2 VSIR WDFY1 WRN YARS1 ZBTB12 ZCCHC18 ZFP14 ZFP69B ZFYVE9 ZGLP1 ZMAT3 ZNF16 ZNF347 ZNF443 ZNF469 ZNF667 ZNF775 ZNF853
Column: 41598_2024_58065_MOESM3_ESM.xlsx-all_comparisons_down-Unnamed_0

Genes (746): A2M ABRACL ACSL5 ACTA2 ACTG1 ACTN4 ADGRA2 ADGRD1 ADPRH ADPRHL1 ADRA1B ADRA1D ADRA2A AFAP1L2 AGT AHNAK AJUBA AKAP12 AKAP5 ALDH1L2 ANAPC15 ANK2 ANKRD1 ANKRD13A ANKRD36B ANLN ANO4 ANXA3 AP1M2 APBA1 APBB2 APOBEC3B APOL1 APOL2 APOL6 ARHGAP1 ARHGAP10 ARHGAP11A ARHGAP18 ARHGAP19 ARHGAP23 ARHGAP26 ARHGAP31 ARHGAP42 ARHGAP6 ARHGDIB ARL15 ARL4C ARL9 ASB12 ASB3 ASPM ATAD2 ATAD5 ATP1B1 ATP2B1 B3GALNT1 B3GALT1 B3GALT2 B3GLCT B4GALT6 BAIAP2L1 BBC3 BCAT1 BCL2L2-PABPN1 BEND6 BHLHE41 BIRC5 BLM BMPR1B BOK BOP1 BRCA1 BRIP1 C11orf87 C12orf75 C1QTNF9B C1orf115 C21orf58 C5 C8orf58 CACNB1 CACNG4 CADM1 CADPS2 CALM2 CAMK1D CAMK2N2 CAMK4 CAP2 CAPN2 CARD10 CARMIL1 CAV1 CAV2 CAVIN1 CBLN2 CBS CCDC3 CCDC74A CCIN CCN1 CCNA1 CCNA2 CCNB1IP1 CCND1 CCNE2 CD44 CDC20 CDC25C CDC42EP1 CDC42EP3 CDC6 CDCA2 CDCA5 CDCA7 CDCA8 CDH10 CDH2 CDH4 CDK1 CDK15 CDK6 CDKL5 CDKN3 CDT1 CEBPG CENPE CENPH CENPI CENPK CENPL CENPM CENPU CENPW CEP55 CEP78 CERKL CERS1 CHAF1A CHN1 CHRM2 CHTF18 CIART CIP2A CKAP2 CKAP2L CKLF-CMTM1 CLDN1 CLDN6 CLEC14A CLMB CLN6 CLSPN CNN2 CNTN1 CNTN3 COBLL1 COL11A1 COL21A1 COL4A1 COL5A3 COL6A1 CORIN CPA4 CPEB2 CPNE7 CREB3L1 CRIM1 CSPG4 CTNNAL1 CUEDC1 CXCL10 CXXC5 CYP2U1 CYTH3 DAAM2 DAPK1 DBF4B DBP DCK DCLK2 DCLRE1B DDAH1 DDIAS DDIT3 DEPDC1 DEPDC1B DEPTOR DGCR6 DGKI DNMT3B DOCK11 DOCK9 DORIP1 DPF3 DPY19L2 DSCC1 DTL DUSP23 DUSP5 DYRK2 E2F1 E2F2 EBF1 EDIL3 EFNB1 EFR3A EGR3 EHD1 EHD4 ELN ELOVL2 EMB EME1 ENAH ENDOD1 EPHA5 EPPK1 ERAP2 ERCC2 ERCC6L ERRFI1 ESCO2 ESYT1 EZR FAAH FABP4 FABP5 FAHD2A FAM111B FAM171A1 FANCD2 FANCI FAR2 FARP1 FAT3 FBLL1 FBXL22 FGF5 FHL3 FIGNL1 FILIP1L FLNA FLNC FLRT3 FLT1 FMN2 FMO2 FN1 FNIP2 FOSL1 FOXC2 FOXL1 FOXM1 FRZB FSCN2 FUT8 FZD2 FZD8 GAB1 GABRA5 GADD45B GAL3ST4 GALNT13 GALNT17 GAS6 GATA6 GBP1 GBP2 GCNT4 GDF5 GDPD5 GINS1 GINS2 GJA5 GLIPR2 GLS GNAT1 GNG8 GOLGA8O GPHRB GPR37 GPR68 GPT2 GRB10 GRIA1 GTF2IRD2 GULP1 GYPC H1-5 HACD1 HAPLN3 HASPIN HAUS5 HAUS7 HAUS8 HDAC5 HECTD2 HELLS HHAT HIC1 HJURP HKDC1 HMGA2 HMGB2 HMGN2 HMMR HOXA13 HOXC9 HOXD9 HROB HS3ST5 HSPB1 HSPB2 HSPB7 HTR2B HYCC1 IARS1 ICA1L IER5 IFIT1 IFIT2 INAFM2 INHA INKA1 INKA2 INMT IPO5 IRAG1 ITGA10 ITGA11 ITGA3 ITGA4 ITGA6 ITGAV ITGB4 ITGBL1 IVNS1ABP JAG2 JAZF1 JCHAIN JDP2 JPH2 JUN KBTBD11 KCNMA1 KCNMB4 KCNS3 KHDRBS3 KIF11 KIF14 KIF15 KIF17 KIF18A KIF20B KIF22 KIF23 KIF26B KIF2C KIF4A KIFC1 KIT KLF5 KLF7 KNL1 KRT34 KRT40 KRTAP2-3 L1CAM LAMP3 LANCL3 LASP1 LCLAT1 LDAF1 LEPR LIG1 LIMK2 LIMS2 LINGO2 LMCD1 LOXL1 LOXL4 LPP LRIG3 LRRC1 LRRC17 LRRC2 LURAP1L LZTS1 MACROD2 MAD2L1 MAMDC2 MAN1C1 MAP3K20 MAPK11 MARK1 MAST4 MATN3 MCM10 MCM2 MCM5 MCU ME3 MEF2A MELK MICAL2 MID1 MINDY2 MIPEP MKI67 MMP11 MMP16 MN1 MND1 MNMIP1 MNS1 MOXD1 MSH2 MTCL1 MTHFD1 MTHFD2 MYBL1 MYC MYH10 MYH9 MYL12A MYL9 MYLK MYO15B MYO1E MYOF MYORG MYRF NADK2 NAP1L3 NAV2 NCAM1 NCAPG NCAPH NDC80 NEDD9 NEGR1 NEK11 NEK2 NES NEXN NF2 NFIX NGF NHSL2 NIBAN1 NMI NMT2 NOTCH1 NPIPA3 NPM2 NPM3 NPPB NPW NR2F1 NR2F2 NRGN NRP2 NRXN3 NSMCE4A NUAK1 NUDT4B NUF2 NUPR1 OLFM1 OLR1 OPCML OR2A7 ORC1 ORC6 OSBPL3 OSR1 OXTR PABPC4L PADI1 PAG1 PAK1 PALLD PALM PALM2AKAP2 PARD3 PARD3B PARD6G PBX3 PCDH1 PCLAF PCP4 PCSK6 PCSK7 PDC PDE5A PDE6B PDE8B PDGFA PDGFB PDLIM2 PDLIM3 PDLIM5 PDLIM7 PDZD2 PDZD7 PDZRN3 PEAK1 PEAR1 PER3 PFKP PIP4K2A PKNOX2 PLA2G1B PLAAT4 PLD6 PLEKHA4 PLK1 PLK4 PLPP4 PLS3 PLXNC1 PNMA6A POC1A POLR1E POLR3G POPDC2 PPP1R12B PPP1R13L PPP1R14A PPP1R3B PRC1 PRDX6 PRELP PREX2 PRICKLE1 PRIM2 PRKG1 PRR11 PRR16 PRR5 PRSS23 PSD2 PSMB9 PTGR3 PTMS PTN PTX3 PXDC1 PXN RAB40B RACGAP1 RAD51 RAD51AP1 RAMACL RAPGEF1 RAPGEF3 RASA4 RASA4B RBBP8 RBP3 RCAN2 RECK RECQL4 RFC3 RFC5 RFLNB RHO RHOBTB1 RMI2 RNASEH2A RNASEH2B RNF150 RNF224 ROR1 RPP25 RRAD RRM2 RSKR RTN4IP1 RTN4R RUMY3 RUMY4 S100A10 SACK1D SACS SAMD4A SAPCD2 SARDH SCN2A SCN9A SEMA3C SEMA5A SEMA6D SERPINE1 SESN3 SGCG SGO2 SH2D5 SH3BGR SH3BP4 SH3GL2 SH3RF1 SH3RF2 SHISA2 SHISA9 SHROOM2 SIPA1L1 SIPA1L2 SKP2 SLC12A4 SLC12A7 SLC16A7 SLC2A11 SLC37A1 SLC38A1 SLC38A2 SLC4A4 SLC8A1 SLIT2 SMAGP SMC4 SORBS1 SOX6 SPAG5 SPARC SPATA9 SPDL1 SPIN4 SPINT2 SPOCK1 SRD5A1 SSPN SSTR1 ST6GALNAC5 STEAP3 STIL STK17B SUV39H1 SYCE2 SYDE2 SYNE3 SYNPO2 SYPL2 SYT1 SYT16 SYT7 SYTL2 TACC3 TACSTD2 TAFA2 TAGLN TBC1D2 TCF19 TENT5B TES TET1 TET3 TFAP2A TGFB1I1 THSD1 TIAM1 TINAGL1 TJP2 TK1 TLE4 TLL1 TMEM171 TMEM178A TMEM178B TMEM200A TMEM221 TMEM267 TMEM278 TMEM47 TMEM54 TMPO TNIK TNS1 TPM1 TPM2 TPX2 TRAF5 TRAIP TRAK1 TRANK1 TRERF1 TRHDE TRIB2 TRIM22 TRIM6-TRIM34 TRIP13 TROAP TSHZ1 TSNARE1 TTK TUBA1B TUBB2A TUBB6 TUFT1 TXNIP TYMS UACA UBA7 UBL3 UCP2 UNC13A UPK1A USP1 USP53 VAMP8 VASH2 VASP VCL VEGFC VGLL3 VIM VRK1 WARS1 WDR41 WDR62 WEE1 WNK4 WTIP WWC3 XPOT XRCC2 YEATS4 YWHAH ZBED3 ZBTB46 ZCWPW1 ZFHX4 ZNF185 ZNF367 ZNF385C ZNF436 ZNF575 ZNF608 ZNF703 ZNF704 ZNF804A ZNF93 ZWILCH ZWINT
Column: 41598_2024_58065_MOESM3_ESM.xlsx-all_comparisons_down-Unnamed_4

Genes (43): ACTC1 ACTG2 ADAM19 AFF3 ARHGAP25 ASF1B ATP10A AURKA AURKB BUB1 C6orf132 CCDC81 CCNB1 CCNB2 CDH24 CENPF COL13A1 DIAPH3 ELFN2 FHDC1 FOXS1 GLI1 GTSE1 IL34 IQCJ-SCHIP1 IQGAP3 KLHL35 KRT19 LMO7 NAV3 NCOR2 NEIL3 NPAS1 NUSAP1 PIMREG PTTG1 RASGRF2 RGMB SHCBP1 SKA3 SPC24 SPC25 UBE2C
Column: 41598_2024_58065_MOESM3_ESM.xlsx-all_comparisons_down-Unnamed_5

Genes (160): ADAM12 ADAMTS16 ADGRB2 ADM2 AK5 ALDH1B1 ANO1 APCDD1L ASNS ATP8B1 BDNF BGN BMP6 BRINP1 BUB1B C17orf107 C1QTNF7 C1orf198 C3orf80 CALB2 CCDC80 CCN2 CD200 CDH3 CDH6 CDHR1 CHAC1 CLIC3 CMKLR2 CNN1 CNTN5 COL12A1 COL8A2 COXFA4L2 CSF2RB DES DKK2 DLGAP5 DPYSL3 DSP DUSP2 DYSF E2F7 EGR2 EIF4EBP1 EVA1A EXTL1 EZH2 F2RL1 FGF1 FIBIN FRMD4A FRY FZD7 GBP4 GDF6 HAS2 HBEGF HCN1 HMCN1 HRK HTR1D HUNK IGDCC4 IGFBP5 IL32 INA INHBE INSYN2B ISLR2 ITGA7 ITIH3 KCNB2 KCND3 KCNG1 KCNH1 KCNMB2 KCNN2 KIF18B KIF20A KIRREL3 KLF2 KRT17 KRT18 KRTAP1-5 KRTAP20-2 LBH LFNG LOXL2 LYPD1 MAP3K7CL MB21D2 MBOAT1 MGAT5 MMP24 MXRA5 NEFL NEFM NPBWR1 NREP NTM NXPH4 PADI2 PALM2AKAP2 PCDH10 PCK2 PHGDH PLGLB2 PLXDC1 PODN POSTN PPP1R3C PRAG1 PRR15 PRR5L PRSS12 PSAT1 PTCHD4 RAB3B RARRES2 RASGRP1 RASGRP3 RASSF2 RGS4 RUNX1 SCUBE3 SCX SEL1L3 SEMA3D SERPINB7 SERPINE2 SERTAD4 SFRP4 SGCD SLC1A4 SLC6A9 SLC7A3 SLC7A5 SMCO4 SORCS2 ST8SIA4 STMN3 SULF1 SYTL5 TIMM23B TMEM130 TNFRSF19 TNFSF18 TNFSF4 TNNT2 TOP2A TP53I3 TPD52L1 TRIB3 TSPAN2 TUBB2B UHRF1 UNC5B WFDC1 WNT11
Column: 41598_2024_58065_MOESM3_ESM.xlsx-all_comparisons_down-Unnamed_6

Genes (31): ADGRL2 BEX5 CAPN6 CD34 CHST1 COL1A1 COL6A3 DLX5 DUSP6 ETV1 ETV5 HSD17B2 ISM1 LIF LIMA1 LIMCH1 LRATD2 MTHFD1L MYO1B NME2 OCIAD2 OLFM2 POU2F2 PPM1E PYCR1 SAMD12 SH3BP1 SLIT3 TENM4 WNT2 ZSWIM4
Column: 41598_2024_58065_MOESM3_ESM.xlsx-all_comparisons_down-Unnamed_7

Genes (839): AAGAB AASS ABCA1 ABCA13 ABCB1 ABCB10 ABCB7 ABCB8 ABCC3 ABCC4 ABCC8 ABCC9 ABHD6 ABI3BP ABLIM2 ABTB1 ACACB ACADSB ACBD5 ACE2 ACER3 ACKR1 ACKR3 ACLY ACOT1 ACOT4 ACOT9 ACSL4 ACSL6 ACSM6 ACSS3 ACTR1B ACTR3B ACVR2B ACYP2 ADA2 ADAM23 ADAMTS15 ADAMTS17 ADAMTS5 ADAMTS6 ADAMTS8 ADAMTSL5 ADARB1 ADAT2 ADCY1 ADCY5 ADGRD1 ADGRE2 ADH1B ADH1C ADH5 ADI1 ADISSP ADPGK ADRA2A AFAP1 AFG3L2 AGAP3 AGBL2 AGBL3 AGPAT3 AGR3 AGT AHCY AIMP2 AK1 AKAP13 AKNA AKR1C2 AKT3 ALDH1A3 ALDH6A1 ALG11 ALG2 ALG9 ALKBH1 ALKBH2 ALOX5AP ALPK1 AMN1 AMPH AMY2B ANG ANGPTL1 ANKEF1 ANKFY1 ANKRD16 ANKRD27 ANKRD33B ANKRD39 ANKRD49 ANKRD54 ANKRD65 ANKZF1 ANO9 ANOS1 ANPEP ANTXR2 ANXA13 ANXA2 ANXA2R ANXA3 ANXA9 AOC3 AOX1 AP3B2 AP3S2 AP4E1 APBB1IP APCDD1 APH1B APOB APOC1 APOD APOE APOL1 APOL2 APOL6 AQR ARAP3 ARC ARFGEF2 ARFRP1 ARHGAP22 ARHGAP30 ARHGAP9 ARHGEF17 ARHGEF2 ARHGEF6 ARID3A ARID5B ARL14EP ARL16 ARL4D ARMC2 ARMCX2 ARMS2 ARRDC4 ARSG ASAP2 ASB14 ASB7 ASB8 ASCC2 ASCC3 ASL ASTE1 ATAD1 ATF3 ATG4A ATG4B ATG4C ATG7 ATP10A ATP13A1 ATP6V0A2 ATP6V1C1 ATP6V1C2 ATP8A2 ATP8B1 ATP8B4 ATXN10 AUH AVPI1 AVPR1A AXDND1 AZGP1 B3GALT4 B4GALT2 B4GALT6 B4GAT1 BAMBI BANP BATF2 BCAT1 BCL2L10 BCL2L2-PABPN1 BCL6B BCL9L BCLAF3 BDH2 BDKRB2 BEST4 BEX5 BICRA BLOC1S1 BLOC1S3 BLZF1 BMPER BNIP3 BOLA1 BORCS5 BRINP1 BST1 BST2 BTBD18 BTBD3 BTN3A1 BTN3A3 C11orf16 C12orf76 C16orf54 C1R C1RL C1S C1orf159 C1orf21 C1orf35 C1orf74 C2 C22orf31 C2CD4A C3 C5AR1 C5orf63 C7 C7orf25 C8orf76 C8orf88 C9 C9orf40 C9orf85 CA1 CA5B CAB39L CACNA1A CACNA1C CACNB2 CAD CALCRL CALD1 CALHM5 CALHM6 CAMKK2 CAPG CAPS2 CARD19 CARMIL1 CASKIN2 CASP10 CASS4 CAST CBLB CCDC102A CCDC107 CCDC127 CCDC13 CCDC137 CCDC146 CCDC149 CCDC159 CCDC163 CCDC169 CCDC22 CCDC3 CCDC30 CCDC33 CCDC51 CCDC66 CCDC68 CCDC69 CCDC71L CCDC86 CCDC89 CCDC97 CCL20 CCL26 CCL8 CCNDBP1 CCNF CCNYL1 CCPG1 CD109 CD151 CD160 CD1D CD2 CD226 CD248 CD3G CD55 CD69 CD8A CD99L2 CDAN1 CDC25B CDC26 CDC34 CDC42BPB CDC42EP2 CDH3 CDHR4 CDIP1 CDKAL1 CDKL1 CDKN2AIP CDKN2B CDKN2C CDKN2D CDR2L CDV3 CDX1 CDYL2 CENPS-CORT CEP104 CEP126 CEP76 CEP83 CERS2 CERS4 CES1 CETN3 CFAP221 CFAP300 CFAP44 CFAP47 CFAP68 CFD CHAC2 CHAMP1 CHCHD4 CHEK2 CHI3L1 CHI3L2 CHKA CHODL CHRD CHRDL1 CHST3 CHST7 CIB1 CILP CISH CITED2 CLCF1 CLCN4 CLDN1 CLDN10 CLDN11 CLDN19 CLDN23 CLDND1 CLEC3B CLEC4A CLNK CLNS1A CLPP CLSTN3 CLYBL CMKLR1 CNGB3 CNKSR2 CNOT10 CNPPD1 CNPY4 CNR1 CNTD1 CNTNAP4 CNTNAP5 COA4 COASY COL10A1 COL21A1 COL23A1 COL4A5 COL5A3 COLEC11 COPS3 COPS7B COQ4 COQ8B CORO2A CPNE8 CPS1 CRADD CREM CRIP1 CRISP3 CRISPLD2 CRTAM CRTC3 CRYAB CRYBG3 CSF3R CSRP1 CST3 CTDNEP1 CTDSP1 CTSB CTSH CTSL CTSW CUL7 CXCL13 CXCL14 CXCR2 CYB561 CYB5R4 CYBC1 CYBRD1 CYFIP1 CYP11A1 CYP27C1 CYP2S1 CYP4B1 CYP4X1 CYP4Z1 CYSTM1 DAAM2 DAB2IP DALRD3 DBNDD2 DCAF4L1 DCAF8 DCLRE1B DCN DCPS DCTN1 DDX23 DDX28 DEFB1 DENND5B DES DGAT1 DGKA DGKB DGKQ DHRS3 DHTKD1 DIABLO DISP1 DIXDC1 DKK1 DLEC1 DLG5 DLL1 DMAC2L DMKN DMXL2 DNAAF1 DNAAF9 DNAH11 DNAJB1 DNAJB2 DNAJC14 DNAJC17 DNAJC18 DNPEP DOCK1 DOCK11 DOCK3 DOCK6 DOK6 DORIP1 DPH1 DPP4 DPY19L4 DPYSL2 DRC3 DROSHA DSC3 DSN1 DTD2 DTNA DTNBP1 DTX3L DUOXA1 DUSP1 DUSP23 DUSP28 DYNC1LI1 DYNC2LI1 DYRK3 DYRK4 DZIP1L E2F4 E2F6 EAPP EBF1 ECE1 ECE2 EDEM2 EDNRB EEF2K EEF2KMT EFCAB13 EFCAB7 EFEMP1 EFHC2 EHD2 EID2B EIF3D ELL2 ELN ELOVL2 ELP5 ELP6 ENDOD1 ENG ENGASE ENKUR ENOX1 ENOX2 ENPEP ENPP1 ENPP4 ENTPD6 EOGT EOLA1 EPB41L3 EPB41L4B EPHA6 EPOR EPYC ERAP1 ERAP2 ERCC6 ERI1 ERI3 ERMAP ERVFRD-1 ESAM ESYT3 ETFDH ETHE1 ETNK1 EVA1C EVC EVI2A EXD2 EXO5 EXOSC10 EXOSC4 EZH1 F8 FABP4 FABP5 FADS3 FAH FAIM FAM114A1 FAM117A FAM124A FAM13A FAM161B FAM174B FAM20A FAM20C FAM216A FAM222B FAM228B FAM241A FAM50B FAM53C FAM89A FAM9C FANCF FBLIM1 FBLL1 FBLN2 FBLN5 FBXL20 FBXL3 FBXO10 FBXO27 FBXO32 FBXO46 FBXO48 FBXW2 FBXW5 FBXW9 FCER1G FCSK FERMT1 FERRY3 FES FGD5 FGF10 FGF12 FGF7 FGGY FH FHIP1B FHIT FIG4 FIS1 FIZ1 FKBP5 FLAD1 FLVCR1 FMO4 FOS FOXK2 FOXO1 FOXQ1 FPGS FPGT FRMD3 FRS2 FST FSTL3 FTSJ3 FUT2 FXYD5 FXYD6 GAB3 GABBR1 GABRA2 GABRB3 GABRE GABRP GALK2 GALNT13 GALNT15 GALNT7 GARNL3 GAS1 GASK1A GAST GATA6 GBA1 GBP1 GBP2 GCDH GCM1 GCNA GCNT1 GDAP1 GDAP2 GDF9 GDPD5 GFM2 GFPT2 GGA3 GGCX GID4 GIMAP2 GIT1 GIT2 GK5 GLB1 GLB1L2 GLUD2 GLUL GM2A GMCL1 GMPPB GNA12 GNAI1 GNG4 GNLY GNPDA2 GNPTG GPALPP1 GPAM GPATCH3 GPBAR1 GPD1L GPM6B GPR135 GPR15 GPR155 GPR157 GPR82 GPRC5A GPRC5D GPRIN3 GPS2 GPX3 GRAMD1A GRAMD1C GRAMD2B GRB10 GREB1L GRIA1 GRIA3 GRK3 GSDMD GSG1L GSS GTF2E1 GTPBP2 GUCY1B1 GYS1 GZF1 GZMA GZMB GZMH H2BC11 H4C5 HACD1 HAL HAND2 HAVCR2 HCAR2 HDAC11 HDAC4 HDDC3 HDHD2 HDHD5 HEATR1 HECTD3 HECW1 HELZ2 HENMT1 HERC3 HEXD HEY1 HEY2 HFE HIF3A HINFP HINT3 HIPK3 HIVEP2 HLA-A HLA-B HLA-C HLA-E HLA-F HLCS HMGCL HOMER3 HPS3 HPS4 HPSE HS6ST3 HSD11B1 HSD17B6 HSD17B7 HSF2BP HSPA1A HSPA1B HSPA2 HSPA6 HSPB1 HSPB2 HSPB6 HSPB8 HTATIP2 HTR2A HTR2B HTRA3 HYAL1 HYAL3 HYKK ICE2 IDO1 IFI16 IFI35 IFT140 IFT172 IGF2 IGFBP1 IGFBP2 IGIP IHO1 IKBKB IKZF2 IKZF3 IL15 IL15RA IL17D IL19 IL1A IL1R2 IL24 IL2RG IL33R IL6 ILK IMPDH2 ING2 INKA2 INMT INPP1 INPP4B INPP5A INPP5K INSR INTS5 INTS6 INTS8 IP6K3 IPCEF1 IPO11 IPO13 IQANK1 IQCH IREB2 IRF5 IRS2 IRX3 ISCA2 ISL1 ITGA10 ITGA2 ITGAL ITK ITPR1 ITPR3 JAG2 JAZF1 JDP2 JMJD6 JPH1 KALRN KANK1 KLHL27 LRTM3 MACIR MINDY2 MINDY3 MYG1 NKAPD1 PABIR1 POLR1G POPDC1 QTGAL QTMAN RETREG1 RETREG3 RIMOC1 RIPOR3 RLIG1 RTL10 SACK1D SACK1H SAMTOR SHFL SHLD3 SMIM29 SPMIP5 TENT5A UQCC6 VSIR YJU2B ZNF385C
Column: 41598_2024_58065_MOESM6_ESM.xlsx-ST5_DEGs_in_vivo-Supplementary_Table_S5_Differentially_expressed_genes_by_in_vivo_decidualization

Genes (661): BLTP2 COP1 ELAPOR1 KANSL3 KAT2A KAT2B KAT5 KBTBD4 KCNAB3 KCNC4 KCND3 KCNJ10 KCNJ3 KCNJ6 KCNJ8 KCNK3 KCNV2 KCP KCTD11 KCTD2 KCTD6 KCTD7 KCTD8 KDR KHNYN KIAA0319L KIAA0408 KIAA0513 KIAA1191 KIF13A KIF16B KIF5A KIR2DL4 KITLG KLB KLHL11 KLHL13 KLHL2 KLHL3 KLHL5 KLK8 KLRC4 KLRD1 KPNA3 KRABD1 KREMEN1 KRT23 KRT34 KRT81 KXD1 LACC1 LAMA2 LAMA5 LAMB1 LAMC3 LAMTOR1 LAMTOR3 LANCL3 LARGE1 LARGE2 LAS1L LBP LCK LCP1 LDHA LDOC1 LEAP2 LEFTY2 LGALS3 LGI4 LGMN LHFPL3 LIFR LIG3 LIMD1 LIMK2 LIMS2 LIN9 LINS1 LIPA LMCD1 LMO3 LMOD1 LONP1 LPCAT4 LPIN3 LRG1 LRIG3 LRP4 LRRC19 LRRC2 LRRC32 LRRC34 LRRC37A3 LRRC57 LRRTM2 LRTOMT LSMEM1 LTB4R LTBR LTO1 LURAP1 LXN LY6G5C LYN LYPD3 LYPLA2 LYPLAL1 LYSMD4 LYVE1 LZTR1 MAF1 MAGEF1 MAGI1 MALT1 MAMDC2 MAMDC4 MAMLD1 MAN2B1 MANBA MAOA MAOB MAP10 MAP1S MAP3K3 MAP3K5 MAP6 MAP7D3 MAPK10 MAPK13 MAPK14 MARS2 MASP1 MAT2A MAX MBD1 MBLAC2 MBTPS2 MCAM MCC MCCC1 MCTP2 MCU MDH1B MDN1 MED21 MED31 MEDAG MEIS1 MELTF MERTK METAP1 METRN METTL13 METTL18 METTL23 METTL25B METTL2B MFAP1 MFN2 MFSD12 MFSD2A MGAT5 MGST1 MICA MICAL1 MICAL2 MIER3 MIGA2 MIPOL1 MISP MITF MLPH MLX MMACHC MMP12 MMP2 MMRN1 MMUT MN1 MOB3B MORC2 MORN1 MOV10L1 MPDZ MPP3 MPPE1 MPV17L2 MRAS MRI1 MRM3 MRPL10 MRPL16 MRPL2 MRPL3 MRPL44 MRPL45 MRPL49 MRPL53 MRPS10 MRRF MRTFB MRTO4 MS4A1 MSX2 MT1G MTAP MTERF3 MTG1 MTHFD2 MTHFR MTRF1 MTSS1 MTURN MUC12 MXI1 MYD88 MYDGF MYH11 MYL3 MYL9 MYLK3 MYNN MYO16 MYO1D MYOCD MYOT MYRF MYSM1 NAALAD2 NAALADL1 NACAD NAGLU NANP NAPA NARS2 NAT1 NAT2 NAT9 NBN NBPF15 NCKAP5L NCOA7 NDFIP2 NDP NDRG1 NDRG2 NDUFAF5 NDUFS1 NDUFS4 NEDD4 NEGR1 NEK3 NEK5 NELFCD NEU1 NFAT5 NFATC3 NFIL3 NFS1 NFX1 NFXL1 NGLY1 NHSL3 NID1 NID2 NIM1K NINJ2 NINL NIPA2 NIPAL1 NIPAL2 NIPAL4 NIT1 NKAIN1 NKAIN3 NKG7 NLE1 NLGN2 NLGN4X NLRC5 NMI NMT1 NMUR1 NNMT NOS2 NOSTRIN NOX4 NPEPL1 NPHP1 NPIPA1 NPL NPR3 NPRL3 NR1H3 NR2C2AP NR4A1 NRBF2 NRSN2 NSDHL NSMF NSUN4 NSUN6 NTNG1 NTRK3 NUBP1 NUDT12 NUDT16 NUP205 NYNRIN OAS1 OAS2 OAS3 OASL OAT OGG1 OLAH OPA3 OPN5 OR52H1 OR5AU1 ORC5 ORMDL2 OSCP1 OSER1 OSGIN2 OSMR OSR2 OSTF1 OSTM1 OXCT1 P2RX1 P2RY1 P2RY14 P3H1 P4HA3 PAEP PAK3 PALM PALMD PAN2 PAPLN PAQR6 PARD3 PARD6G PARM1 PARN PARP10 PARVB PASK PAX6 PBX3 PC PCDHB12 PCDHB15 PCDHGA4 PCDHGA6 PCED1B PCGF1 PCID2 PCOLCE2 PCYOX1 PDCD2L PDE2A PDE4C PDGFA PDGFRA PDLIM1 PDPN PDZD2 PDZK1IP1 PDZRN3 PEAR1 PES1 PEX12 PEX7 PFKM PGGHG PGM2L1 PGM5 PHF1 PHF24 PHKG2 PHLDB1 PHLDB2 PHRF1 PHYHD1 PHYKPL PI4K2B PI4KB PIAS4 PIEZO1 PIGF PIGH PIGT PIH1D2 PIK3AP1 PIK3IP1 PIK3R1 PILRA PIR PISD PJA1 PKDCC PLA2G2A PLA2G7 PLA2R1 PLAA PLAAT3 PLAAT4 PLAC9 PLAGL1 PLBD2 PLCD1 PLCD3 PLCL1 PLCXD3 PLEC PLEKHH2 PLEKHO2 PLIN2 PLN PLPP3 PLPP4 PLSCR1 PLSCR4 PLTP PLXNA4 PLXND1 PMM1 PMP22 PMPCA PNMA2 PNP PNPLA7 POLA2 POLD2 POLDIP3 POLR2H POLR3B POLR3F POLR3G PON3 POP1 POU5F2 PP2D1 PPARA PPARGC1A PPCDC PPFIA2 PPIE PPIF PPM1B PPM1H PPM1J PPP1R12C PPP1R16B PPP1R18 PPP1R3C PPP6R1 PRDM8 PRF1 PRG4 PRL PRLR PRMT1 PRMT5 PRMT6 PRMT9 PROCR PROK1 PROKR1 PRORP PROS1 PRPF18 PRPS2 PRPSAP2 PRR14L PRR16 PRRG1 PRRG4 PRRT1 PRRT2 PRRX2 PRSS21 PRSS53 PSEN1 PSKH1 PSMB8 PSMB9 PSME3 PSMG1 PSRC1 PTAFR PTDSS2 PTGDS PTGES3L PTN PTPDC1 PTPN11 PTPRF PTPRM PTPRU PUDP PURG PUSL1 PVR PWWP3B PYGM PYGO2 PYHIN1 QTRT1 R3HDM1 RAB27B RAB29 RAB6C RAB7B RAB9A RABL2A RAC2 RACK1 RADIL RALGPS1 RAMP3 RANBP9 RAPGEF5 RARRES1 RBFOX1 RBL2 RBM19 RCE1 RDH10 RDH12 RECQL5 REM1 REN REV3L RFC5 RFFL RFT1 RFTN1 RFXAP RGP1 RGS1 RGS16 RGS17 RGS2 RGS22 RGS7BP RILPL2 RIMKLB RIMS2 RIN2 RINT1 RIOK2 RIOX2 RIPK4 RMDN2 RMDN3 RMND5B RNASE4 RNASEH2B RNASEH2C RNASEL RND3 RNF121 RNF123 RNF144B RNF170 RNF185 RNF213 RNF217 RNF32 RNF34 RNH1 ROCK2 RP2 RPAP1 RPAP2 RPGRIP1L RPH3AL RPL29 RPL36A-HNRNPH2 RPP25 RPRM RRAS RRM2B RRP1B RRP7A RSAD1 RSPO1 RSU1 RTL5 RTN4IP1 RTP4 RUNX3 RXFP1 S100A11 S100A16 S100A3 S100A4 S100A6 S1PR2 SALL2 SAMD9L SAMSN1 SATB2 SAXO6 SBNO2 SCAI SCARA5 SCGB2A2 SCIN SCML2 SCN2B SCO1 SCO2 SCRN3 SCYL3 SDCCAG8 SEC14L1 SEC22C SEC23IP SEC31B SELENBP1 SELENOO SELENOP SELP SELPLG SEMA4B SEMA5A SERGEF SERINC3 SERPINE2 SERPINF1 SERPING1 SERPINI1 SERTAD3 SESN1 SETD6 SETMAR SFXN3 SGCB SGCE SGIP1 SGMS1 SGSM3 SGTA SGTB SH2D1A SH2D1B SH2D2A SH3BP2 SH3GLB1 SH3PXD2B SHC3 SHISA5 SHISAL1 SIAE SLC66A3 TMT1A
Column: 41598_2024_58065_MOESM6_ESM.xlsx-ST5_DEGs_in_vivo-Unnamed_1

Genes (534): CDC50A CLTRN DYNLT2 IFT70A KRABD5 LYSET NKAIN3 NTAQ1 POLR1F SIK1 SIM1 SIPA1L2 SIRT2 SKAP2 SLAMF1 SLC10A3 SLC10A5 SLC10A6 SLC11A2 SLC13A3 SLC15A1 SLC16A10 SLC16A7 SLC22A14 SLC22A23 SLC22A3 SLC25A14 SLC25A19 SLC25A21 SLC25A22 SLC25A28 SLC25A42 SLC25A43 SLC26A11 SLC27A4 SLC2A8 SLC30A1 SLC35A3 SLC35D4 SLC35E2B SLC35F6 SLC35G1 SLC35G2 SLC35H1 SLC37A3 SLC38A12 SLC38A5 SLC38A6 SLC38A7 SLC38A9 SLC39A1 SLC39A13 SLC3A1 SLC41A1 SLC44A2 SLC46A3 SLC48A1 SLC4A11 SLC4A2 SLC5A5 SLC5A6 SLC6A6 SLC6A8 SLC7A8 SLC9B1 SLCO3A1 SLIT3 SLITRK4 SLPI SMAD4 SMAP2 SMARCAL1 SMG8 SMIM13 SMIM3 SMUG1 SMYD5 SNAP25 SNAPC3 SNCA SNED1 SNRNP35 SNTA1 SNX10 SNX11 SNX16 SNX21 SNX25 SNX29 SNX4 SNX7 SNX8 SOAT1 SOD2 SOD3 SORCS1 SOX5 SP110 SP140L SP4 SPATA24 SPATA6 SPATS2 SPDYA SPINK2 SPOCK1 SPOP SPOUT1 SPRN SPRYD7 SPTAN1 SPTSSA SQOR SRBD1 SRGAP2 SRI SRR SRSF12 SS18L1 SSBP2 ST3GAL1 ST3GAL5 ST6GALNAC2 ST6GALNAC5 STAC2 STAP1 STAR STAT3 STBD1 STEAP3 STEAP4 STK38L STKLD1 STOM STON1 STOX1 STRADB STRIP1 STUB1 STUM STX1A STXBP1 STXBP3 STXBP5 STYXL1 SUCLG1 SULT4A1 SURF2 SUSD5 SWT1 SYK SYMPK SYNE3 SYNJ1 SYNPO SYNPO2 SYT14 SYT2 TADA1 TADA3 TAF4 TAGLN TAP1 TAP2 TAPBP TARBP2 TAS2R1 TATDN3 TBC1D1 TBC1D13 TBC1D19 TBC1D2 TBC1D25 TBC1D4 TBC1D8 TBCCD1 TBCE TBCEL TBP TBX19 TCAF2 TCEAL3 TCEANC TCN1 TCP11L1 TDRD7 TEAD3 TEK TEX2 TEX30 TFCP2 TFIP11 TFPI TFPI2 TGDS TGFBR2 TGM1 TGM2 TH THAP3 THAP9 THBS1 THBS2 THBS3 THEM4 THEM6 THEMIS2 THPO THSD7A THTPA TICAM1 TIGD2 TIMP1 TIMP3 TIMP4 TINF2 TIRAP TLCD2 TLE2 TLR3 TMBIM1 TMCO2 TMCO6 TMED8 TMEM106A TMEM116 TMEM120A TMEM128 TMEM132B TMEM138 TMEM141 TMEM154 TMEM17 TMEM176A TMEM177 TMEM18 TMEM184C TMEM185A TMEM186 TMEM187 TMEM196 TMEM204 TMEM216 TMEM220 TMEM267 TMEM268 TMEM37 TMEM42 TMEM43 TMEM45A TMEM53 TMEM63A TMEM79 TMEM80 TMOD2 TNF TNFAIP6 TNFSF9 TNIK TNS1 TOM1 TOMM40L TOP3A TOR2A TOX2 TPCN1 TPD52L1 TPO TPP1 TPPP TPRA1 TRAF1 TRAF3IP2 TRAFD1 TRAPPC11 TRAPPC12 TRAPPC5 TRAPPC8 TRIB1 TRIM11 TRIM17 TRIM29 TRIM36 TRIM37 TRIM55 TRIM56 TRIM69 TRIOBP TRIP10 TRIP13 TRMO TRMT1 TRMT13 TRMT44 TRMT6 TRNP1 TRPC4 TRPM4 TSC22D3 TSHR TSLP TSNARE1 TSPO TSPYL4 TTC21A TTC32 TTC39A TTI1 TTLL11 TTLL12 TTLL3 TTN TTPAL TUBA4A TUBD1 TUBE1 TUT7 TVP23B TWF2 TYMP UBE2D4 UBE2L6 UBE2S UBE3B UBTD1 UBXN10 UBXN11 UBXN6 UCKL1 UEVLD UGP2 ULBP1 ULK4 UMAD1 UMPS UNC119B UNC45A UNC50 UNG UNKL UPK1B UQCC1 URGCP USP2 USP4 USP54 USP6NL VAC14 VAMP4 VASN VAV1 VEGFC VGLL3 VILL VIPAS39 VKORC1L1 VPS13A VPS13B VPS33A VPS39 VPS41 VPS9D1 VTN VWA1 VWA5A WARS1 WARS2 WBP1L WBP2 WBP4 WDCP WDR25 WDR27 WDR3 WDR31 WDR41 WDR44 WDR45 WDR46 WDR81 WDR83 WDR88 WDR90 WDR91 WDSUB1 WFS1 WHRN WIPI1 WNT5B WRN XCL2 XKR8 XPNPEP1 XPO7 YIPF1 YPEL1 YPEL3 YY1AP1 YY2 ZBED2 ZBTB16 ZBTB34 ZBTB39 ZBTB47 ZBTB7C ZC3H10 ZDHHC11 ZDHHC12 ZDHHC14 ZDHHC24 ZEB1 ZFAND2B ZFP2 ZFP36 ZFP64 ZFP82 ZFP92 ZFYVE9 ZHX3 ZMAT1 ZMYND12 ZNF101 ZNF112 ZNF124 ZNF133 ZNF136 ZNF143 ZNF146 ZNF155 ZNF174 ZNF175 ZNF19 ZNF195 ZNF200 ZNF211 ZNF214 ZNF222 ZNF224 ZNF225 ZNF229 ZNF235 ZNF251 ZNF26 ZNF273 ZNF3 ZNF30 ZNF335 ZNF337 ZNF33A ZNF34 ZNF350 ZNF383 ZNF398 ZNF414 ZNF415 ZNF416 ZNF419 ZNF429 ZNF430 ZNF436 ZNF438 ZNF44 ZNF440 ZNF442 ZNF449 ZNF454 ZNF468 ZNF470 ZNF48 ZNF485 ZNF486 ZNF487 ZNF490 ZNF493 ZNF519 ZNF540 ZNF544 ZNF546 ZNF548 ZNF549 ZNF555 ZNF561 ZNF565 ZNF573 ZNF575 ZNF576 ZNF577 ZNF581 ZNF586 ZNF596 ZNF598 ZNF599 ZNF600 ZNF607 ZNF611 ZNF614 ZNF615 ZNF627 ZNF652 ZNF655 ZNF665 ZNF670 ZNF672 ZNF680 ZNF683 ZNF687 ZNF696 ZNF697 ZNF707 ZNF71 ZNF717 ZNF718 ZNF721 ZNF75A ZNF75D ZNF783 ZNF784 ZNF785 ZNF789 ZNF79 ZNF791 ZNF81 ZNF823 ZNF831 ZNF84 ZNRD2 ZSCAN12 ZSCAN16 ZSCAN18 ZSCAN22 ZSCAN25 ZSCAN30 ZSWIM3 ZW10
Column: 41598_2024_58065_MOESM6_ESM.xlsx-ST5_DEGs_in_vivo-Unnamed_2

Paper: PMC10987566 (part 2 of 4)
